Paper: PMC7880998 (part 2 of 2)
Source: Rummagene, which extracts columns of genes from supplementary tables. Genes are given as human symbols even where the study used another organism, and not in the table's order.

Column: 41467_2021_21255_MOESM21_ESM.xlsx-Sup_Data_18_RNA_Seq_SVs-geneA
Caption: common (n = 28, 60%, GRIN p = 1.86 × 10−74)(Fig. 3a, Supplementary Data **18**)  Supplementary Data 18
Genes (44): ABL1, ACTN3, ACTN4, AEBP2, ARFIP1, BRD3, CBFB, DDX10, DNAJC1, EIF4EBP2, ELL, ENO1, EP300, ETV6, FLT3, GTF2I, KAT6A, KMT2A, LTBP1, MLLT1, MLLT10, MLLT3, MSI2, NRIP1, NSD1, NUP98, PAPOLA, PICALM, POLD3, PRDM16, PRKAA1, PTPN6, RBPJ, RSU1, RTF1, RUNX1, RXRA, SIK3, SRSF3, TFG, TNFAIP8, TRPV2, UMAD1, ZNF207

Column: 41467_2021_21255_MOESM21_ESM.xlsx-Sup_Data_18_RNA_Seq_SVs-geneB
Caption: common (n = 28, 60%, GRIN p = 1.86 × 10−74)(Fig. 3a, Supplementary Data **18**)  Supplementary Data 18
Genes (50): ABL1, ACTN4, ADGRG7, AFDN, AK7, ARFIP1, ARHGEF12, BIRC6, BKGD, BLMH, CREBBP, DDX10, DMXL1, DSTYK, ELL, ENO1, EP300, ERC1, FLT3, FOXO1, GALNT17, GLCCI1, HHEX, KMT2A, LYPD5, MAP2, MECOM, MLLT1, MLLT10, MLLT3, MORC2, MTAP, MYH11, NCLN, NOTCH1, NSD1, NUP98, PAPOLA, PRDM16, PTER, RASSF6, RBPJ, RTF1, RUNX1, ST3GAL4, SUPT3H, TMEM25, WRAP53, ZBTB7A, ZFAND3

Column: 41467_2021_21255_MOESM8_ESM.xlsx-Sup_Data_5_TWIST_Panel-Gene_Name
Caption: Supplementary Data 5
Genes (2428): A4GALT, AADACL4, AAGAB, AAK1, AARD, AARS1, AASS, ABCA1, ABCA10, ABCA13, ABCA3, ABCA5, ABCA7, ABCA8, ABCB10, ABCB9, ABCC1, ABCC6, ABCC9, ABCD2, ABCD3, ABCF2, ABCF3, ABHD4, ABHD5, ABL1, ABL2, ABR, ABRA, ACACB, ACADM, ACADS, ACADSB, ACAN, ACAP3, ACE, ACER3, ACO1, ACOT13, ACOX2, ACP1, ACP6, ACSM2A, ACSS1, ACSS2, ACTL10, ACTN4, ACTR1A, ACVR1B, ACVR2A, ACVRL1, ADAM30, ADAM9, ADAMTS13, ADAMTS14, ADAMTS15, ADAMTS17, ADAMTS2, ADAMTS20, ADAMTS5, ADAMTS6, ADAMTS7, ADAMTSL1, ADCY1, ADCY10, ADCY2, ADCYAP1, ADCYAP1R1, ADGRF1, ADGRF4, ADGRF5, ADGRL1, ADGRL3, ADGRL4, ADGRV1, ADHFE1, ADI1, ADM5, ADO, ADPGK, AEBP1, AEN, AFAP1L1, AFAP1L2, AFDN, AFM, AGAP1, AGBL4, AGFG1, AGL, AGO1, AGO2, AGPAT4, AGTR2, AHDC1, AHNAK, AHRR, AICDA, AIF1L, AIFM3, AIPL1, AIRE, AKR1B1, AKR1D1, AKT3, ALDH4A1, ALG10, ALG10B, ALS2, AMOT, AMPD3, AMY1A, ANGPTL1, ANKH, ANKMY1, ANKRD11, ANKRD12, ANKRD17, ANKRD27, ANKRD30B, ANKRD31, ANKRD33B, ANKRD40, ANKS1B, ANKS4B, ANO6, ANOS1, ANP32A, ANTXR2, AP1S1, AP3M2, AP3S2, AP5Z1, APBA3, APC2, APOA5, APOB, APOBEC3G, APOBR, APOL6, AQR, AR, ARB2A, ARCN1, ARFGEF3, ARHGAP10, ARHGAP23, ARHGAP26, ARHGAP27, ARHGAP28, ARHGAP32, ARHGAP39, ARHGAP4, ARHGEF10, ARHGEF17, ARHGEF19, ARHGEF25, ARHGEF26, ARK2C, ARMC9, ARMCX2, ARMH3, ARSD, ARSG, ARSL, ARVCF, ASAP2, ASB1, ASB13, ASB2, ASB5, ASGR2, ASIC4, ASIC5, ASTE1, ASTL, ASTN1, ASXL1, ASXL2, ASXL3, ATAD2B, ATAT1, ATG2A, ATL2, ATM, ATP11A, ATP11C, ATP1A1, ATP1B1, ATP1B2, ATP2A1, ATP2B4, ATP5PF, ATP6V0A2, ATP6V0B, ATP6V1C1, ATP7A, ATP8A1, ATP8B2, ATP9A, ATR, ATRNL1, ATXN1, ATXN3, AUTS2, AVL9, B3GALT4, B3GLCT, B4GALT1, B4GALT2, BAALC, BAAT, BACH2, BAHCC1, BARX2, BAZ2A, BAZ2B, BBOF1, BBS7, BBS9, BBX, BCAT1, BCL6B, BCL9L, BCORL1, BCS1L, BDP1, BEGAIN, BEX5, BHLHE41, BICC1, BICDL1, BICRA, BICRAL, BIVM, BLK, BLM, BLTP1, BLTP2, BMP8A, BMPR2, BNIP5, BPIFB1, BPIFB4, BRAF, BRCA1, BRCA2, BRD2, BRF1, BRSK2, BRWD3, BSN, BTBD19, BTBD7, BTG1, BTN2A1, BTNL8, C10orf90, C16orf46, C19orf12, C1QTNF8, C1orf226, C21orf91, C2orf15, C2orf68, C3AR1, C4orf51, C6orf136, C7orf57, CA12, CAB39L, CABLES1, CACNA1E, CACNA1G, CACNA1H, CACNA1I, CACNA2D3, CACNB1, CACNB2, CACNB4, CACNG4, CAD, CADM2, CADM3, CADPS, CAGE1, CALCR, CALM3, CALU, CAMK1G, CAMKMT, CAMTA2, CAPN10, CARD14, CARD6, CASKIN1, CASP8AP2, CATSPERD, CATSPERG, CBFA2T3, CBFB, CBL, CBLL1, CBLN2, CCDC148, CCDC154, CCDC170, CCDC174, CCDC183, CCDC22, CCDC30, CCDC39, CCDC51, CCDC69, CCDC78, CCDC87, CCDC88A, CCDC88B, CCDC88C, CCL8, CCR5, CCR9, CCSER1, CD109, CD164, CD2, CD209, CD248, CD2AP, CD300LD, CD300LG, CD34, CD37, CD6, CD93, CD99, CD99L2, CDA, CDC14A, CDC25C, CDC27, CDC34, CDCP1, CDH23, CDH6, CDHR3, CDHR5, CDK12, CDK15, CDK16, CDK2, CDK3, CDK5R1, CDK5RAP2, CDK6, CDKN2AIP, CDKN2B, CDPF1, CDRT15, CDS1, CDS2, CEACAM5, CEACAM7, CECR2, CEL, CELA2A, CELF3, CELF4, CELF5, CELSR1, CEMIP, CENPV, CENPW, CEP128, CEP164, CEP170, CEP250, CEP295, CEP44, CEP83, CEP89, CEP97, CEPT1, CERT1, CFAP47, CFAP74, CFB, CFTR, CGN, CGNL1, CHAT, CHCT1, CHD2, CHD4, CHD6, CHD7, CHD8, CHEK2, CHGB, CHODL, CHPF2, CHRDL1, CHRNA1, CHRNA4, CHRNB1, CHST11, CHST12, CHST2, CHST3, CHST4, CHST6, CHUK, CIC, CILP2, CIMAP1D, CIPC, CLCA1, CLDN16, CLDN2, CLDN4, CLEC16A, CLEC4M, CLEC5A, CLEC7A, CLGN, CLIC6, CLIP2, CLK3, CLMN, CLPTM1L, CLPX, CMAS, CMIP, CMTR2, CNMD, CNNM1, CNOT1, CNOT12, CNOT6L, CNPY2, CNTN2, CNTN3, CNTN5, CNTN6, CNTNAP4, CNTNAP5, COL11A2, COL12A1, COL14A1, COL15A1, COL19A1, COL1A2, COL21A1, COL22A1, COL2A1, COL3A1, COL4A3, COL4A4, COL5A1, COL5A3, COL6A6, COL7A1, COL9A3, COMMD2, COPA, COPS3, COPS7B, COPS9, COQ8A, COX8C, CPLX2, CPNE5, CPSF7, CPTP, CPXM2, CR1, CR2, CRACD, CRBN, CREB3L2, CREBBP, CREBZF, CRKL, CRNN, CROCC, CRTAP, CRX, CRY2, CSF2RA, CSF3, CSF3R, CSMD1, CSMD2, CSMD3, CSN2, CSNK1E, CSRP2, CTBP1, CTCF, CTDSPL, CTNNA1, CTNND2, CTNS, CTSA, CTSB, CTTN, CTTNBP2, CXCL14, CXXC1, CYB561D1, CYFIP2, CYP1B1, CYP2A13, CYP2B6, CYP2C8, CYP2S1, CYP4F11, CYP4F12, CYP7B1, CYREN, DAAM2, DAD1, DAPK1, DAZAP1, DBR1, DCAF1, DCAF11, DCAF5, DCAF8, DCAF8L1, DCBLD2, DCC, DCHS2, DCK, DCLK1, DCP1A, DCPS, DCX, DDHD2, DDX10, DDX11, DDX17, DDX20, DDX3X, DDX42, DEFA5, DEK, DENND4C, DENND5B, DEPDC1, DEPTOR, DGKD, DGKE, DGKG, DGKH, DHRS2, DHRS3, DHRSX, DHX15, DHX33, DHX34, DHX58, DICER1, DIPK1A, DIRAS2, DIXDC1, DKK4, DLG5, DLGAP2, DLX1, DLX4, DMAC2, DMD, DMP1, DMXL1, DNAAF10, DNAH17, DNAH5, DNAH9, DNAI1, DNAJA4, DNAJB5, DNAJC16, DNAJC24, DNAJC6, DNMT3A, DNMT3B, DOCK2, DOCK7, DOCK8, DOCK9, DOHH, DOK5, DPEP3, DPF3, DPP3, DPP4, DPP7, DPY19L4, DPYSL4, DPYSL5, DRC1, DRC7, DRD1, DRD2, DSC3, DSCAM, DSCAML1, DSG2, DST, DSTN, DTHD1, DTNA, DTNBP1, DTWD2, DTX2, DUOX2, DUSP28, DUSP5, DUSP8, DYNC1I1, DYNC1LI1, DYNC2H1, DYNLL1, DYRK1A, DYRK1B, DYSF, DZIP3, EBF1, EBF2, EBI3, ECE1, ECE2, ECHDC1, ECT2, EDAR, EDC4, EDIL3, EDRF1, EEF1AKMT2, EEF2, EEFSEC, EFCAB6, EFEMP1, EFNA5, EFNB2, EFNB3, EFR3B, EGLN3, EGR3, EHMT2, EIF1AX, EIF2A, EIF3J, EIF4H, ELAPOR1, ELAVL3, ELAVL4, ELF3, ELL, ELOVL2, ELOVL4, EMC10, EML4, EMSY, EMX2, EN2, ENDOU, ENOSF1, EOLA1, EP300, EP400, EPC1, EPC2, EPG5, EPHA3, EPHA4, EPHA6, EPM2AIP1, EPPK1, EPS8, EPYC, ERBB2, ERBB4, ERBIN, ERG, ERLIN1, ERLIN2, ERMARD, ESM1, ESRP1, ESRRG, ESYT1, ETNK1, ETS2, ETV5, ETV6, EVL, EVPL, EXOC3, EXOC3L1, EXOSC10, EXT1, EZH1, EZH2, F11, F11R, F13B, F5, F8, FAABTP, FABP4, FADD, FAIM2, FAM110B, FAM124A, FAM135B, FAM161A, FAM169A, FAM171A2, FAM174B, FAM184A, FAM187B, FAM20B, FAM3C, FAM47A, FAM47C, FAM86B1, FANCD2, FANCE, FASTKD4, FAT1, FAT2, FAT4, FAXDC2, FBLN1, FBN1, FBN2, FBXL16, FBXL19, FBXO22, FBXO25, FBXO40, FBXO44, FBXO45, FBXO9, FCMR, FCRL5, FDX2, FEM1A, FEM1C, FER1L6, FFAR3, FGD1, FGF14, FGF17, FGF19, FGF9, FGFR4, FGL2, FHL5, FIBCD1, FICD, FIGNL2, FKBP9, FKRP, FLG2, FLNC, FLT1, FLT3, FMN2, FOXL2, FOXN4, FOXO1, FOXP2, FOXR1, FPR1, FRAT1, FREM1, FRG1, FRG2B, FRMD1, FRMD4A, FRMD5, FRMPD2, FSD2, FSHR, FSTL5, FUS, FUT4, FUT9, FZD1, FZD4, FZD5, FZR1, G3BP1, G6PC1, GAB2, GABBR1, GABPB2, GABRA5, GABRB1, GABRP, GABRR2, GAK, GAL3ST4, GALC, GALNT15, GALNT4, GALNT9, GANAB, GAPT, GAS6, GASK1A, GATA2, GATA5, GATAD2B, GBP5, GCGR, GCK, GDE1, GDF11, GDPD5, GFAP, GFI1B, GFOD2, GFPT2, GFUS, GGH, GGT7, GHDC, GIGYF2, GJB7, GJC2, GLB1L2, GLDN, GLG1, GLI2, GLI3, GLIS2, GLUL, GMEB2, GMNC, GNAO1, GNB4, GNL1, GNRH1, GOLT1B, GP5, GPC1, GPC5, GPC6, GPD1L, GPHRB, GPM6A, GPR107, GPR142, GPR153, GPR17, GPR179, GPR26, GPR37, GPR37L1, GPR83, GPRASP1, GPX8, GRAMD2A, GRB14, GRB7, GREB1, GREB1L, GRHL2, GRIA3, GRIK4, GRIN2B, GRIN2D, GRM3, GRM5, GRM7, GSG1L, GSPT1, GSTCD, GTSE1, GUCY1A1, GULP1, GYS2, H2BC21, H6PD, HAGH, HAGHL, HAL, HAP1, HAPSTR1, HAUS6, HAUS7, HAUS8, HBA1, HBS1L, HCFC1, HCN2, HCRTR2, HDAC2, HEATR1, HEATR6, HECA, HECTD4, HELZ2, HEPACAM2, HERC1, HERC2, HES2, HEXD, HFM1, HHEX, HHIP, HINT3, HIP1R, HIPK2, HK1, HLA-DRB1, HLX, HMCN1, HMOX1, HNF1B, HNF4A, HNMT, HNRNPA0, HNRNPA2B1, HNRNPH3, HNRNPK, HNRNPLL, HNRNPUL2, HOXB5, HOXC10, HOXC13, HOXD10, HOXD9, HRH2, HS3ST1, HS3ST2, HS3ST3A1, HS3ST3B1, HS6ST2, HSD11B1, HSD11B2, HSD3B1, HSDL2, HSPA4L, HSPA9, HSPB7, HSPH1, HTR1A, HTR3D, HUS1, HUWE1, HYLS1, ICA1L, ICE1, IDE, IDH2, IDS, IFIH1, IFNA14, IFNAR1, IFNLR1, IGDCC4, IGF1R, IGF2BP1, IGF2R, IGFALS, IGSF10, IGSF11, IGSF5, IKZF3, IL17RB, IL18BP, IL22RA1, IL2RB, IL2RG, IL36RN, ILDR1, INAVA, INIP, INPP5K, INTS1, INTS10, INTS11, INTU, IPO7, IQSEC1, IQSEC2, IRAK1, IRAK1BP1, IREB2, IRF1, IRX5, ITGA2, ITGA2B, ITGA5, ITGA9, ITGAV, ITGB4, ITIH1, ITM2C, ITPR1, ITSN1, JAK1, JAK2, JARID2, JCAD, JKAMP, JMY, JRK, JUN, KALRN, KANK1, KASH5, KAT6A, KAT6B, KATNAL1, KATNBL1, KATNIP, KBTBD11, KBTBD6, KCNA10, KCNAB3, KCNC1, KCNC3, KCND2, KCNG2, KCNH5, KCNJ11, KCNJ3, KCNK1, KCNK3, KCNK5, KCNN4, KCNU1, KCTD8, KDF1, KDM2A, KDM2B, KDM4C, KDM5B, KDM5C, KDM5D, KDM6B, KHDC1, KHDRBS1, KIAA0232, KIAA1549, KIAA1549L, KIF17, KIF1A, KIF1C, KIF21A, KIF5C, KIFAP3, KIFC2, KISS1, KIT, KLHDC9, KLHL13, KLHL14, KLHL25, KLHL3, KLHL6, KLHL8, KLK13, KLK5, KLRG1, KMT2A, KNDC1, KPNB1, KRAS, KRIT1, KRR1, KRT13, KRT15, KRT16, KRT17, KRT33B, KRT34, KRT7, KRT71, KRT74, KRT77, KRT81, KRTAP10-6, KRTAP10-9, KRTAP2-4, KRTAP26-1, KRTAP4-4, KRTAP5-4, KRTAP5-5, KRTAP5-8, KRTAP9-1, KRTAP9-8, KSR1, L3MBTL1, LAMA1, LAMA2, LAMC3, LAMP1, LAMP3, LARP4, LARP4B, LAS1L, LCA5L, LCE1B, LCE4A, LCORL, LDB3, LDLR, LDLRAP1, LEF1, LEMD3, LGALS9C, LGALSL, LGI3, LHX6, LIAT1, LIF, LIFR, LIM2, LIMCH1, LIMD2, LIMS2, LIN54, LMNA, LMO4, LMOD1, LMOD3, LMTK2, LMTK3, LNX1, LONRF2, LOXHD1, LPCAT2, LPCAT3, LRAT, LRBA, LRFN5, LRIT2, LRP1, LRP1B, LRP2BP, LRRC59, LRRC73, LRRC8A, LRRC8B, LRRK2, LRRN1, LRRN3, LRRTM4, LRSAM1, LSP1, LTK, LTN1, LUC7L3, LYNX1, LYST, LYZ, LZTR1, LZTS1, MAB21L4, MACC1, MACF1, MAFG, MAGEA4, MAGEC1, MAGEF1, MAGI1, MALT1, MAML3, MAN2A1, MAP2K6, MAP3K1, MAP4K2, MAP7, MAPK4, MAPK8IP2, MARF1, MARVELD2, MASP1, MATN1, MATN4, MAVS, MB21D2, MBD6, MBIP, MBNL2, MBP, MBTPS1, MC1R, MCAM, MCAT, MCF2L, MCOLN3, MCRS1, MDH1, MDN1, MEAK7, MECOM, MED10, MED12, MED13L, MED28, MEGF10, MEGF6, MEGF8, MEGF9, MET, METAP2, METTL15, MEX3C, MFAP3L, MGA, MGAM, MGAT1, MGAT5B, MIB2, MICAL2, MID1, MIDEAS, MIDN, MIER1, MIMS1, MIMS2, MINDY1, MIOX, MLLT1, MLLT10, MLLT11, MLLT3, MLXIPL, MMP16, MMP28, MNS1, MNT, MOAP1, MOB1A, MOB3B, MOGAT3, MORC1, MOSPD2, MOV10L1, MPL, MPND, MPO, MPP2, MPP7, MPPED2, MPZ, MRC2, MRE11, MRGPRX1, MRPL2, MRPL52, MS4A1, MSH6, MSLN, MSN, MSRA, MTFMT, MTHFSD, MTLN, MTMR3, MTMR4, MTMR7, MTNR1B, MTR, MTSS1, MTURN, MTX3, MUC12, MUC16, MUC17, MUC4, MUC5B, MUC7, MUS81, MVB12B, MXRA5, MYB, MYBL2, MYBPC1, MYCBP2, MYH11, MYH13, MYH14, MYH2, MYH4, MYH6, MYH7B, MYH9, MYLK4, MYO15A, MYO18B, MYO1A, MYO5C, MYO6, MYO7A, MYO9B, MYOF, MYOM1, NAA30, NAALADL2, NACA, NACAD, NANP, NAP1L1, NAT16, NAT8, NAT9, NAV1, NAV2, NBEA, NBEAL1, NBEAL2, NBPF15, NCAM1, NCAPD2, NCF4, NCK2, NCKAP5, NCOR2, NCS1, NDFIP1, NDOR1, NDRG1, NEB, NECTIN1, NEO1, NF1, NFE2L1, NFKB1, NFKB2, NFS1, NFYA, NGF, NIBAN2, NID2, NIFK, NIPBL, NISCH, NKPD1, NLGN1, NLRP14, NLRP8, NME8, NMI, NMNAT2, NMRK2, NNMT, NOC3L, NOTCH1, NOTCH2, NOX3, NOX4, NPAS4, NPAT, NPBWR2, NPC1, NPC1L1, NPNT, NPR1, NPTX1, NR2F2, NR2F6, NR3C2, NR4A2, NR5A1, NRAS, NRF1, NRK, NRXN1, NRXN3, NSD1, NSD2, NSF, NSFL1C, NSL1, NSMCE1, NSRP1, NSUN4, NSUN6, NT5C1B, NT5C2, NT5DC3, NUCKS1, NUDCD2, NUDT12, NUDT16, NUFIP1, NUGGC, NUMA1, NUP155, NUP210, NUP98, NUPR1, NUSAP1, NUTM2F, NXF1, NXN, OBSCN, OBSL1, OC90, OCM, OGFOD2, ONECUT1, ONECUT2, OOSP2, OPA1, OPCML, OPHN1, OPRK1, OR10C1, OR13F1, OR1B1, OR2A14, OR2B11, OR2G2, OR4N2, OR4Q3, OR51F1, OR51G1, OR56A1, OR5AC2, OR5AU1, OR5B2, OR5M9, OR7G1, OR7G2, OR8H3, OR8J3, OR9Q1, ORAI2, ORC3, OSBP2, OSBPL2, OSBPL6, OSGIN2, OSR1, OTUB2, OTUD7B, OVOL1, P2RX2, PABPC1, PABPC3, PABPN1, PADI2, PAH, PAIP2, PAK1, PANK1, PANK4, PANX2, PAOX, PAPOLB, PAPPA2, PAQR4, PARD3B, PARD6B, PARP1, PARP15, PARP4, PARP9, PATJ, PAX2, PAX3, PAX6, PAX7, PAXBP1, PCBP3, PCCA, PCCB, PCDH1, PCDH11X, PCDH15, PCDH17, PCDH8, PCDHA10, PCDHA3, PCDHB10, PCDHB4, PCDHB6, PCDHGA3, PCDHGA4, PCDHGA6, PCLO, PCMTD2, PCSK1, PCSK4, PCSK9, PDE11A, PDE4C, PDE4DIP, PDE6B, PDGFA, PDGFB, PDIA2, PDLIM5, PDP1, PDPN, PDZD7, PDZD8, PDZRN3, PEG3, PELP1, PEX16, PEX3, PFKM, PFKP, PGAP3, PGBD5, PGC, PGGT1B, PGLYRP2, PHACTR4, PHF10, PHF13, PHF2, PHF20, PHF20L1, PHF3, PHF6, PHIP, PHKA1, PHKG1, PHLPP2, PHOSPHO1, PHOX2B, PIANP, PIAS1, PIAS3, PICALM, PIDD1, PIEZO2, PIF1, PIGN, PIGT, PIK3CD, PIK3R1, PIK3R3, PIK3R4, PIP5K1C, PITPNM3, PITX2, PKD1, PKP1, PLA2G2D, PLAAT5, PLAGL2, PLBD1, PLBD2, PLCG1, PLCH1, PLCH2, PLEC, PLEKHA5, PLEKHG3, PLEKHG4B, PLEKHG6, PLEKHH3, PLEKHS1, PLIN3, PLPP1, PLXDC1, PLXNA3, PLXNB1, PMAIP1, PMEL, PMFBP1, PMM2, PMS2, PNLIPRP1, PNMA1, PNMA8B, PNPLA1, PNPLA7, PNPT1, PNRC1, POF1B, POLE, POLI, POLR2A, POLR3A, POLRMT, POM121C, POMT1, POSTN, POT1, POTEM, POU2AF1, POU2F2, POU4F2, PPARGC1A, PPAT, PPDPFL, PPEF2, PPFIA4, PPM1D, PPM1E, PPM1F, PPM1G, PPP1CB, PPP1R12B, PPP1R26, PPP1R27, PPP1R8, PPP2CB, PPP2R2A, PPP2R3B, PPP2R5A, PPP3R2, PPP4R1, PPP6R2, PPRC1, PQBP1, PRB2, PRDM11, PRDM12, PRDM15, PRDM8, PRDM9, PREX2, PRG4, PRKAB1, PRKCA, PRKCD, PRKCI, PRKCSH, PRKD1, PRKD2, PRKDC, PRMT2, PRMT5, PRND, PRPF31, PRPF6, PRPSAP2, PRR11, PRR14L, PRR27, PRRC2A, PRRC2B, PRSS3, PRSS48, PRXL2B, PSIP1, PSMA7, PSMD2, PSME1, PSORS1C2, PSTPIP1, PTCH1, PTEN, PTGS1, PTGS2, PTPA, PTPDC1, PTPN1, PTPN11, PTPN23, PTPRN2, PTPRO, PTPRS, PURB, PUS3, PWP2, PWWP2B, PWWP3B, PXDN, PXDNL, PYDC2, QKI, QRSL1, RAB11FIP5, RAB3D, RAB4B, RAB6A, RABEPK, RABGAP1, RABIF, RAC3, RAD18, RAD21, RAD51B, RALGAPA1, RALGAPB, RALYL, RANBP2, RAP2A, RAPGEF2, RAPH1, RASA1, RASAL1, RASAL2, RASGRP2, RASGRP4, RASSF6, RAVER1, RBFOX1, RBFOX2, RBM10, RBM12, RBM20, RBM26, RBM28, RBM33, RBMX, RBP1, RBP3, REDIC1, REEP4, REG4, RELN, REP15, REPIN1, REPS2, RERE, RET, REV3L, REXO1, REXO4, RFLNA, RFT1, RFX1, RFX5, RFX7, RGL2, RGL3, RGS12, RGS19, RGS22, RGS3, RGS7, RGSL1, RHOBTB1, RHOU, RIC8B, RIMBP2, RIMBP3, RIMKLB, RIMS1, RIN1, RIN2, RIN3, RIOX2, RIPPLY3, RMP64, RNASE11, RNASEH1, RNF11, RNF112, RNF126, RNF144A, RNF146, RNF182, RNF32, RNF44, RNF6, ROBO1, ROBO4, ROPN1B, ROR1, RORA, RP1, RPAP3, RPF2, RPL10, RPL37, RPRM, RPS3, RPS5, RPS6KA2, RPTOR, RRAD, RRAGC, RRAS, RRAS2, RRBP1, RREB1, RRP12, RRP15, RSF1, RSPH1, RSPH3, RSPH6A, RSPO2, RTF1, RTF2, RTKN, RTL4, RTL9, RTN4, RUNX1, RUNX1T1, RUVBL2, RYR1, RYR2, RYR3, S100A5, SACK1A, SACK1H, SACS, SALL3, SAMD11, SAMD9, SAMD9L, SASH1, SATB1, SATL1, SBF2, SBSN, SCAF4, SCAMP5, SCAND1, SCAPER, SCARA3, SCD5, SCG3, SCIN, SCN10A, SCNN1B, SCNN1G, SCP2D1, SCPEP1, SCRIB, SCRN3, SDC2, SDK2, SEC14L3, SEC14L5, SEC16B, SEC23A, SEC61B, SECTM1, SEL1L, SEL1L2, SELENON, SELENOT, SELENOV, SEMA4A, SEMA5A, SEMA6C, SEMA6D, SEPTIN6, SEPTIN7, SEPTIN9, SERAC1, SERINC1, SERPINB7, SESN2, SETBP1, SETD1A, SETD1B, SETDB1, SEZ6, SF3A1, SF3B1, SFMBT1, SFRP1, SGCA, SGCD, SGIP1, SGK2, SH2B3, SH3BGR, SH3BGRL2, SH3D19, SH3PXD2A, SH3TC2, SHANK1, SHANK2, SHANK3, SHH, SHISA7, SHISAL2B, SHOC1, SHROOM2, SI, SIDT1, SIGLEC7, SIM1, SIM2, SIN3A, SINHCAF, SIPA1, SIPA1L2, SIPA1L3, SIX3, SKA1, SKA3, SLA, SLAIN1, SLC12A2, SLC18A1, SLC18A3, SLC19A2, SLC1A1, SLC1A5, SLC25A16, SLC25A19, SLC25A38, SLC25A48, SLC26A9, SLC28A2, SLC2A13, SLC30A3, SLC30A9, SLC35H1, SLC41A1, SLC45A3, SLC46A2, SLC4A3, SLC4A4, SLC4A9, SLC5A5, SLC5A6, SLC5A8, SLC6A1, SLC6A14, SLC6A6, SLC7A2, SLC7A3, SLC7A5, SLC8A1, SLC8A2, SLC9A3, SLC9A6, SLC9D1, SLCO1C1, SLCO4C1, SLIT2, SLIT3, SLITRK5, SLITRK6, SLN, SMAD2, SMAD4, SMARCA1, SMARCA2, SMARCAD1, SMARCB1, SMARCD3, SMC1B, SMC2, SMC3, SMC4, SMCO2, SMCO4, SMR3B, SMYD1, SNCAIP, SNCG, SNUPN, SNX20, SOBP, SOD1, SORCS1, SORCS2, SORT1, SOS1, SOS2, SOX10, SOX11, SOX2, SOX3, SOX30, SOX7, SP100, SP8, SPACA7, SPAG11A, SPAG17, SPATA12, SPATA16, SPATA33, SPATA7, SPATC1, SPATS1, SPDYE4, SPG7, SPHKAP, SPIB, SPIN2B, SPNS2, SPPL2C, SPRED2, SPRR2D, SPRR3, SPRY3, SPSB2, SPTA1, SPTB, SPTBN1, SPTBN4, SPTBN5, SPTSSA, SRA1, SRCAP, SREBF1, SREBF2, SREK1IP1, SRGAP1, SRP72, SRRM2, SRRM4, SRRM5, SRSF7, SS18L1, SSBP1, SSTR1, STAB1, STAB2, STARD13, STARD8, STEAP4, STIM1, STK16, STK17A, STK38L, STOX2, STRC, STRIP1, STX4, STYK1, SULT1C2, SULT4A1, SUMO4, SUPT3H, SVEP1, SYAP1, SYCP2, SYK, SYNE1, SYNPO2, SYT1, SYT11, SYT15, SYT16, SYTL1, TACC2, TACC3, TAF15, TAF1C, TAF4B, TANC1, TANC2, TANGO6, TAOK3, TAS1R2, TASP1, TATDN1, TATDN3, TBC1D10B, TBC1D19, TBC1D22B, TBC1D24, TBK1, TBXA2R, TCEAL7, TCERG1L, TCF3, TCF4, TCF7L1, TCF7L2, TCFL5, TCHH, TCN2, TCTN3, TDG, TDRD9, TECPR1, TECRL, TEKT4, TENM2, TENM4, TERT, TESC, TESK2, TET2, TEX13A, TFAP2E, TFE3, TFEB, TFIP11, TFRC, TGFA, TGFB3, TGFBR1, TGFBR2, TGFBR3, TGM1, TGM2, TGM3, TH, THADA, THAP2, THAP4, THSD7B, TIFA, TIGD7, TIPE1, TIPE3, TJAP1, TJP2, TKTL1, TLCD2, TLE3, TLE4, TLK1, TLL2, TLN2, TM2D2, TM4SF19, TM6SF1, TM7SF3, TMC5, TMED10, TMED7, TMEFF2, TMEM132B, TMEM132D, TMEM132E, TMEM143, TMEM145, TMEM165, TMEM174, TMEM177, TMEM184B, TMEM200B, TMEM201, TMEM214, TMEM233, TMEM242, TMEM273, TMEM63C, TMEM82, TMEM87B, TMEM97, TMPPE, TMPRSS11D, TMPRSS12, TMPRSS15, TMPRSS2, TMPRSS5, TMPRSS9, TMSB15B, TMTC4, TMX1, TNC, TNFAIP6, TNFRSF11A, TNIK, TNIP2, TNIP3, TNMD, TNPO1, TNPO2, TNR, TNRC18, TNRC6A, TNS2, TNXB, TOP1, TOR4A, TP53, TPD52, TPP1, TPPP, TPRG1, TPRN, TRABD, TRAF2, TRAF3IP3, TRAF7, TRAK2, TRANK1, TRAT1, TRDN, TREM1, TREML2, TRIM13, TRIM2, TRIM42, TRIM44, TRIM52, TRIM58, TRIM62, TRIM68, TRIO, TRIOBP, TRMT1L, TRMT61B, TRMU, TRPC1, TRPC4, TRPM1, TRPM3, TRPM6, TRPM8, TRRAP, TSC2, TSFM, TSLIG1, TSSK1B, TTBK2, TTC14, TTC39A, TTC7B, TTC8, TTF1, TTLL2, TTLL6, TTN, TUBA3C, TUBA8, TXNDC2, TYK2, TYMP, TYW3, U2AF2, UAP1, UBA1, UBA6, UBE2G1, UBE2M, UBE2O, UBE2W, UBE4B, UBL3, UBL7, UBN2, UBOX5, UBP1, UBQLN1, UBR1, UBR3, UBR4, UBR5, UBXN10, UCK1, UGDH, UGT2B11, UGT2B15, UGT3A1, UGT8, UMODL1, UNC13C, UNC45B, UNC79, UNC80, UPF2, UQCR10, UROD, USB1, USH1C, USH2A, USP11, USP2, USP24, USP26, USP27X, USP28, USP31, USP34, USP47, USP48, USP54, USP6, USP6NL, USP9X, UTP20, VASH1, VASN, VCAN, VDAC3, VEGFB, VGLL3, VIT, VPS13D, VPS16, VPS33B, VPS39, VPS45, VPS54, VPS9D1, VSIG10, VSIR, VWA3A, VWA8, VWF, WAPL, WASHC4, WDFY1, WDFY3, WDFY4, WDR1, WDR12, WDR27, WDR36, WDR43, WDR47, WDR49, WDR72, WDR81, WFS1, WIPF2, WIPF3, WNK1, WNK2, WNT16, WNT5A, WRAP53, WSCD2, WT1, WWC3, XDH, XPO4, XPO5, XPR1, YAP1, YPEL1, YPEL2, YTHDC2, YWHAH, YWHAZ, ZAN, ZBTB11, ZBTB14, ZBTB17, ZBTB35, ZBTB44, ZBTB47, ZBTB5, ZBTB7A, ZBTB7B, ZBTB7C, ZC3H13, ZC3H7B, ZCCHC14, ZDHHC17, ZDHHC22, ZEB1, ZFAND3, ZFHX3, ZFP36L1, ZFP36L2, ZFP64, ZFR2, ZFX, ZFYVE28, ZGPAT, ZHX1, ZHX2, ZIC1, ZIC3, ZIC5, ZMYM2, ZNF112, ZNF133, ZNF148, ZNF175, ZNF185, ZNF189, ZNF208, ZNF217, ZNF226, ZNF234, ZNF248, ZNF254, ZNF266, ZNF275, ZNF282, ZNF292, ZNF311, ZNF317, ZNF318, ZNF335, ZNF365, ZNF384, ZNF391, ZNF415, ZNF418, ZNF43, ZNF433, ZNF445, ZNF454, ZNF462, ZNF469, ZNF48, ZNF484, ZNF507, ZNF525, ZNF528, ZNF547, ZNF554, ZNF573, ZNF575, ZNF585A, ZNF609, ZNF623, ZNF625, ZNF660, ZNF664, ZNF697, ZNF703, ZNF737, ZNF75A, ZNF761, ZNF780A, ZNF780B, ZNF782, ZNF804A, ZNF814, ZNF821, ZNF831, ZNF841, ZNF883, ZNF93, ZRANB2, ZSCAN20, ZSWIM2, ZWINT, ZYG11A

Column: 41467_2021_Article_21255.nxml--Gene
Caption: sequence alterations were identified in 13 of 84 patients (15%, 95% exact binomial CI: 8.5–**2**)  Pathogenic and Likely Pathogenic Germline Variants Present in the Pediatric tMN CohortARID2CREBBPETV6EZH2NF1PMS2PTPN11RPL22TP53TRIP11
Genes (10): ARID2, CREBBP, ETV6, EZH2, NF1, PMS2, PTPN11, RPL22, TP53, TRIP11

Column: 41467_2021_21255_MOESM15_ESM.xlsx-Sup_Data_12_All_Germ_Muts-Gene_Name
Caption: of 84 patients (15%, 95% exact binomial CI: 8.5–25.0%) (Table 2 & Supplementary Data **12**)  Supplementary Data 12
Genes (86): A2ML1, ABCA4, ABCD1, ABI1, ABRAXAS1, AK2, ALK, ARHGEF12, ARID2, ASPSCR1, ATIC, BCL6, BRCA2, BRIP1, BUB1B, CANT1, CBL, CDC6, COL1A1, CREBBP, CRTC3, DAXX, DDX10, DIP2B, EBF1, ELANE, ERBB2, ERCC3, ETV4, ETV6, EZH2, FANCA, FANCD2, FANCG, FANCL, FGFR3, FLNA, FOXL2, GAS7, GFI1B, GNAS, H4C1, HOXA9, ITK, KAT6B, KDM5A, KMT2C, KMT2D, LHFPL6, MALT1, MECOM, MRE11, MRTFA, MSH2, MUTYH, MYCN, MYNN, NCOA4, NF1, NTRK3, NUP214, NUTM2B, PBRM1, PDE4DIP, PER1, PMS1, PMS2, PTPN11, RAD50, RAG2, RECQL4, ROS1, RPL22, SBDS, SCN9A, SEPTIN6, SHROOM2, SMO, SSX1, STXBP2, TP53, TPM3, TRAF7, TRIP11, UNC13D, USP6

Column: 41467_2021_21255_MOESM14_ESM.xlsx-Sup_Data_11_Funct_Class_Grp-Gene
Caption: patients had mutation burdens greater than 2 standard deviations above the mean, ranging from **11**  Supplementary Data 11
Genes (141): ABL1, ABL2, ALK, ARID1A, ARID2, ASXL1, ASXL2, ASXL3, ATM, ATRX, BAP1, BAZ2B, BCOR, BCORL1, BLM, BRAF, BRCA1, BRCA2, BRD4, CBFB, CBL, CCND2, CCND3, CEBPA, CHEK2, CREBBP, CSF1R, CSF3R, CUX1, ELF4, EP300, EPOR, ERCC4, ETV6, EWSR1, EZH2, FANCA, FANCC, FANCD2, FANCG, FGFR1, FGFR2, FGFR4, FLT3, FOXP1, GATA1, GATA2, GNB1, HACD1, HDGFL3, IKZF1, IKZF2, JAK2, JAK3, KAT6B, KDM5A, KDM5C, KIT, KMT2A, KMT2C, KMT2D, KMT2E, KRAS, LMO2, LZTR1, MET, MLH3, MNAT1, MRE11, MSH2, MSH6, MYB, MYC, MYSM1, NACA, NBN, NCOA1, NCOA6, NCOR1, NEIL1, NEIL2, NF1, NFE2, NFIX, NOTCH1, NOTCH2, NRAS, NSD1, NTRK1, NUP98, PARP14, PAX5, PDGFRA, PER1, PHC1, PHF10, PHF6, PHF8, PIK3C2G, PIK3CA, PIK3CG, PIK3R1, PMS1, PMS2, PNKP, POLG, PPM1D, PPM1F, PRDM1, PRDM2, PTEN, PTPN1, PTPN11, RAD50, RB1, RELA, RET, ROS1, RPA4, RUNX1, SETBP1, SETD2, SETD6, SETDB1, SH2B3, SMARCA4, SMARCB1, SRC, SUZ12, TET1, TP53, TRIM24, TSC2, TSPYL2, UBTF, WRN, WT1, XRCC1, XRCC2, XRCC4, ZBTB7A
